Paper: PMC3489901
Gene lists read by software from the paper's tables and supplementary files (Rummagene). Names were converted to human gene symbols, whatever the organism studied; row order is not kept.

Column: pone.0047764.pdf-1-Unnamed_2
Genes (8): ALCAM, CD34, CD44, ITGA5, ITGB1, NT5E, PTPRC, THY1

Column: pone.0047764.pdf-3-Gene
Genes (9): DDX3Y, EIF1AY, F2R, ID4, NR4A1, PTGS2, RPS4Y1, SERPINB2, USP9Y

Column: pone.0047764.pdf-4-Unnamed_8
Genes (10): ABCA9, CCNB1, FASN, HLA-DRA, ICAM1, LEP, MAGI1, MIB1, SMAD7, VEGFC
